Source: Rummagene, which extracts columns of genes from supplementary tables. Genes are given as human symbols even where the study used another organism, and not in the table's order.

Genes (1682): ECE1 SERAC1 GMDS DHFR ELOVL2 TMEM170B DUSP1 LIAS FAAP20 PITX2 CUL7 PANK4 PRPF38B HDLBP DR1 PRXL2B UNC93A CYFIP2 ABLIM2 CYP27C1 DCAF8 KCNK5 RING1 UGP2 TMEM175 ATP5ME CHPF DDAH1 TNFRSF21 DHX15 DTYMK GBP5 TRIM39 HPDL ACOT7 COL21A1 CPE DNAJC19 ZNF608 ANKRD17 PSMB8 ESR1 SASH1 H2BC18 LHFPL4 TUBB CACNA2D2 ZNF292 WRAP73 RPIA CEP72 HEATR1 BRINP3 POLR1H WDR82 FLT4 VWA5B2 ZFP57 CATSPERE AKAP19 EIF4EBP3 PADI2 DHRS3 S100A4 C1orf53 MGLL RPL34 MXD1 H2BC13 TTBK1 GAREM2 H2AC13 SDF4 ZIC4 METTL24 HHATL HOXD4 SLC35B3 MXD3 ADORA3 THPO PIGG HLA-E BANK1 WDR47 AURKAIP1 PCDHGA9 MMUT WNT6 IGFN1 SLC6A3 PRR3 FOXD3 APBB2 CCDC149 CLCN6 SLC60A1 RTKN DPPA2 CXCL1 MATN1 NPR1 DGKD CPLX2 KCNJ3 ITPKB TMEM33 BRD9 TAPBP SMARCAL1 EFR3B NEDD9 PRKAR2A FGFRL1 IL1RN RABL3 PPP1R18 PDCD1 LYSMD1 TRIM46 CPOX EN1 NR1I2 ABHD16A CASR EPHA6 METTL14 ANKRD28 CCR1 BEND4 DRAXIN PTCH2 THAP3 STXBP5 LAP3 NLRC4 CDYL MALL GNL3 IP6K2 PPP1R11 ZBTB47 QDPR COMMD2 RHOA USP13 GP9 STOX2 PNRC1 HTRA3 RPA2 TMEM131 TPPP AMD1 FBLIM1 SGMS2 PCDHGC4 CMTR1 ZBTB17 SLC6A19 ABHD18 ENTREP3 MRAS SFT2D3 IL1R2 WDR64 ZC3H12A SLC6A1 C1orf87 PCDHA6 HMGA1 PCSK1 GLB1 ACAA1 NBEAL2 IQCF1 NMNAT1 MRNIP PFN4 RNASET2 H2AC25 GNAI2 CDCP1 SESN1 TLR6 ADORA1 EXOC2 GBX2 SPSB1 PBXIP1 ALDH4A1 SSBP3 NDUFS4 PCDHA1 ANK2 MAML3 RPL22 S100A5 MRPL35 B4GALT3 WNT10A GABRD PRSS35 PHOSPHO2 DZIP1L AGPAT4 MLPH TRIM71 MAP3K6 AQP12A RBM34 XXYLT1 ACKR3 SFT2D2 GAK ZFP69B HAT1 ELOVL4 INSRR CXCR4 ATR C1orf94 IRX2 ANO10 DOK3 DYNLT5 FHIT ARMH1 HOXD11 PCDHGC3 KHDRBS2 RGS12 EEFSEC MSX2 CPEB2 UCP1 PCDHA2 DMRTA2 SH3PXD2B GFPT1 MYSM1 PDLIM3 SNAP91 ILKAP SLC35G2 S100A13 SLC30A1 NKTR PSRC1 PPP1R7 QPCT METTL13 NR5A2 C1orf159 GSTA4 VWA1 VWA5B1 CLIC1 RPP40 DNAJC11 TEX55 GTF2H2C_2 SLC75A1 TMIE INAVA TCF7L1 PPP2CA SGIP1 VDAC1 AGMAT FBXO5 MYT1L NPHP4 PPIL3 DNAH1 ZFAND3 PCDHGB5 TBC1D14 GRK4 CASZ1 TBCE THEMIS2 ZFYVE28 SHISAL2A C4B CCDC14 ZEB2 DFFB POLR2D SPRY1 MSX1 KLHL8 RUVBL1 PRR16 TMEM184C PCBP1 ZBTB38 PAX7 TFAP2A ATAD3B H2BC11 MICA TLX3 TERT PLXNA2 PRKCD TRIM42 CAMK4 CLPTM1L HENMT1 CREG2 DNM3 MICB ZNF718 IGSF21 UGT8 ALLC ZNF721 SLC25A31 PCGF3 SH3RF3 RGL1 BPHL NKAPL DPP10 SNRNP40 PCMT1 ADD1 NKX2-5 CDC25C VASH2 TTC29 PDE4D DTWD2 RPL9 TNN CFAP44 DDR1 C6orf15 DGKG TMEM174 SLC1A3 IL36B TPRA1 CMBL WHR1 SLC2A9 PAQR6 SNORC C1orf210 UGT1A8 IL17RC WDR55 KLF3 HELQ SPRED2 F2R GLRA1 PKD2L2 HEYL MAP10 CSPG5 TIMP4 PARD3B SERPINB9 HRNR GTF2H4 NDUFS6 ZNF662 MIB2 LPAR3 SEMA3G RIPOR2 REV3L LIN54 RACK1 OBSL1 CTDSP1 TGFB2 KIF1B TUBB2B COL9A1 TMEM37 GJA8 NRXN1 C4orf50 STRADB PCDHA11 LIMCH1 ACOT11 TCTA SGK1 KLF7 TPO TJAP1 PHF1 SLIT2 TIPARP DARS1 LRRC1 LRRN1 PAX3 COPS9 UBD EPHA4 BTNL2 ZBTB9 SYTL3 SYPL2 NCKAP5 FBXO44 PLEKHG5 MXRA8 ISL1 IP6K1 TSPAN5 MSH3 TAP2 NHSL1 DELE1 LETM1 RASL11B CHD5 PCDHGC5 FKBP7 UBE2Q1 DHX29 SNX9 PNLDC1 MYO1B FBLN7 TNK2 CPNE5 C2CD4D ZGRF1 CERS2 GPR6 ATP13A2 LRRC14B H2BC12 EPB41L4A TSPAN17 ACTR3 PARP1 ELL2 DPYD TRAM2 ZDHHC11 CXXC5 SHISA3 ADRA1B TAF1B UBXN10 ZBTB12 SNTG2 INHA CFAP20DC ACTN2 FOXD2 CASP8 SCP2 USP21 ZDHHC14 TBX18 TBR1 PXDN C2 RELL2 IFNLR1 PROM1 CFAP74 SLC22A16 NFIA SLC9A3 SLC33A1 SYNJ2 CXCL14 SPRTN H2AC17 PACRGL H3C6 NRROS IVNS1ABP FYTTD1 PRRT1 EIF2B5 TDRD10 ADGRL4 PCDHGB6 TLX2 DGKQ SLC5A6 GUK1 CCNG1 BCAR3 EFNA5 CSRP1 TMEM42 INHBB SMPDL3B RRM2 PCDHA5 SPCS3 TAP1 SYNGAP1 GPR61 COL6A3 KLF15 TBPL1 ESPNL VPS52 IRF2BP2 PADI3 PHLDA3 BIN1 HFM1 LMAN2 SH3TC1 NCK2 UNC5A SIRT5 ASAP2 PCDHGA5 NFKBIL1 NAALADL2 CMYA5 H4C6 GABBR1 PCDHGB3 USP34 PLA2G2A NEUROG1 PHOX2B FAM114A2 ZNF354B CELSR3 HSP90AB1 ZSCAN31 DIAPH1 CDK11B GPBAR1 SCARB2 ZFYVE16 MAEA KDM4A TRIM36 LCLAT1 TRIM52 ZBTB48 PI16 GGPS1 ARID4B TBX15 FZD5 SEMA5A ADAR AQP12B MLH1 ADTRP KANK4 ATP6V1G2 BFSP2 PTPN7 CRYZ MMEL1 IRX4 SYTL1 PROC LEFTY2 IL20RA ARPP21 URB2 FGFR3 BCL10 ULBP1 S100A12 ATG7 FARS2 PERM1 HOXD13 PEX19 MEX3A PCDHA3 TENM2 SEMA4C MTHFD1L TRAK2 ZSCAN12 NIFK CEP43 PDE4B DEMA1 RRAGC ZNF683 KCNIP1 LHFPL2 SLC38A11 SPSB4 SLC35F3 QRSL1 PLCH2 SAYSD1 SYN2 PIK3C2B ZBTB11 BASP1 ITGA1 PTGER3 TMEM198 PDE6D AGO1 PKP4 TMEM51 AKAP12 MGAT1 FSAF1 C1orf122 ALG14 PPP2R2C ADRA2C NAV1 PMVK ZNF827 MMADHC RPRM CTDSPL SMCO1 THBS2 EMX1 PLEKHA6 POU3F2 SLC29A1 NRN1 KLF11 FGFR4 PLEKHG4B PCDHGB7 PACRG RAPGEF2 C1orf50 KIF5C BACH2 SNRNP27 NOP14 LYRM4 PLEK KIF13A LRRC8D LY6G5C MTARC1 ZNF593 GRPEL1 FBXO41 ATAT1 HS1BP3 ZMYND10 PRR7 GDNF JARID2 MACF1 DAW1 PRRC2A RAD18 CRCT1 IRF4 UGT1A4 TNXB HPCAL1 TMEM240 PTPRK MRPL18 VAX2 LRRC2 PHC2 VANGL2 LBX2 MCL1 MYL5 PTPRG NECTIN4 CNR2 NCEH1 IL22RA2 CATSPERT TAFA4 UQCRC1 H4C12 NRP2 DNMT3A RPS3A MFAP3 CIP2A KLHL18 HOXD1 SORCS2 WWTR1 RHBDL2 SPATS2L H4C13 UTP3 ECM1 CCDC50 ESRRG MPL MOB4 CDC42BPA MIXL1 TNFAIP8 EIF4E3 ARHGEF19 NSUN4 JUN VWA7 ZNF518B KIF21B SKP2 HFE BARHL2 NR4A2 HERC3 RASGEF1B ATAD3A NOTCH2 SERINC2 ITGA2 CTNNA2 AFAP1 PCDHGA10 SOX14 TMEM278 LTA TULP4 UVSSA HACE1 PGBD5 IRS1 ANKH KHDC1 RASAL2 UGT1A6 FAM43A ITGA6 NUP210L NAP1L5 MYLK4 RAB28 SAMD11 UFC1 KCNS3 CCN6 PRKCE ACTA1 DCANP1 ABTB1 PWWP2A FAM53A PLAAT1 SCYL3 CELSR2 MED8 NPPA HIVEP3 S100A1 KIF25 TAMM41 ZNF184 KCNIP4 RARS2 POU4F3 AGRN MFSD2B SRGAP3 DNAJC27 SPATA4 HES1 H3C13 GRK6 PRP4K MYLK ETV7 CIMAP2 FEZF2 PSORS1C1 RBM15B CRIP3 AGAP1 ARL9 WDR27 VPS13D COQ8A LEFTY1 CRP AIG1 WDCP SSU72 FOXP1 MCC EIF1B CATSPER4 HIVEP1 CAMK2A ART3 SKI NVL ORC3 STEAP3 ANKRD55 HNRNPD EGFLAM VGLL4 CRACDL B4GALT2 THRB ADAT2 RASGRF2 NGEF GSX2 LRP1B MAN2B2 CDC50A PPP2R5A APOM OCIAD1 DAXX MELTF CDX1 HOXD12 FYCO1 MPIG6B ANKRD39 MTRF1L DZIP3 SLC12A7 NPY2R FAM163A LRRTM1 ARSI KCTD16 CROCC PRKCZ DLGAP3 TATDN2 DYSF ACAP3 SLC22A1 ZNF141 ARSJ CD80 EPHA8 SLC6A20 ANKHD1-EIF4EBP3 FANCD2 LGR6 PCDHA8 TRIO EFNA3 CDC42SE2 SENP2 EXTL2 BLOC1S5 SLC22A15 UGT1A10 PCDH12 BCL11A MAP7 TEC SPOCK1 CCSER1 TRIM26 SOCS5 LMBRD2 CEP85L ANO7 TMCC2 FOXE3 ATAD3C CDH12 UBE4B SHROOM3 PRSS12 SANBR KIAA1143 TNFRSF8 MREG ERICH6 DNTTIP2 RBM47 MORN1 MLLT11 FCN3 WDR36 ARPC5 FDPS MAT2A TRIM58 RYR2 HTR6 C1orf35 TMEM167B TBL1XR1 CNIH3 SH3BP2 CXCR6 SKP1 CLDND1 CNTN2 H2BC15 HTT NEU1 IWS1 ZCCHC17 SLFNL1 AOX1 RPP21 CR1L FLNB VARS1 NEIL3 INTS11 PSMG4 CEP57L1 ANKMY1 PLD5 LNPEP POTEF F5 TBXT CD38 ELOVL5 WDR33 SPC25 NKX6-1 CDH10 RAB32 MRPL55 TSBP1 ULK4 KIAA0319 CDSN MIIP CENPQ KLHL23 KLHL3 CCDC74B H2AC15 FBLL1 LGALS8 TMEM79 SLIT3 FHAD1 EML6 IRF6 PPP1R3G GMPPA SP5 RBMS1 FBXO2 GSTM5 PDE11A MEGF6 PPARG SQSTM1 MCM6 ZNF322 S100A2 DRC8 ABT1 SLC30A7 PCDHGA12 TRIM41 FOXD4L1 ID3 EYA4 DXO SEMA3F ARMC9 DNAAF10 SMIM43 BRD2 TCHH DLL1 TCP1 TGFBI PFN2 CLEC3B TLR9 HLA-DOA ZBTB37 NEU4 ACOX3 PRR18 HMGN2 BTNL9 AMPD2 PCDHGB4 PIK3CD C5orf47 GRIP2 LRRFIP1 AHSG RESP18 LRRC8C HCN1 AP2M1 FBXL7 ABCA4 CFLAR TMEM177 PFDN6 DBN1 EXOC3 GAD1 SLC22A23 METAP1 MSANTD1 ALS2 BSN UGT1A3 NRBP1 NKD2 NDUFA10 PDLIM4 SLC6A18 THADA TYW3 NSD1 ZNF148 PCDHA9 AMER3 CNGA3 SLC6A6 SNCA CNOT9 TARDBP UCN UGT1A7 TMEM43 IGSF11 KCTD18 SH3BP5 OLFM3 CCL28 NMUR1 GHRL MTMR14 RAB29 ALAS1 KCNQ5 SPDYA GPR17 FBXL2 JAGN1 NCBP2 BCL6 TAPT1 ARHGEF3 CCDC167 MXD4 SMIM20 SPATA46 CNTNAP5 USP37 RGL2 KIFC1 MAST2 NAA15 RPS6KA2 CDC73 PCDHGA11 MCHR2 INTS7 LRRC73 SDHB UNC5CL TSSK3 STAMBP HIBCH MACROH2A1 RAB6C RCC2 NAF1 TMEM108 CPEB4 TRIM27 SPEG PRDM8 MAGI1 HOPX RBP1 HYCC2 TBCK EPM2AIP1 EDEM3 GPR25 PRRC2C MRPL33 PRELP CDH18 RXFP3 SGTB MCUB ESPN AHRR ADGRG7 ENPP6 SP140L PRDM2 RASGEF1C SERINC5 WWC1 TMEM222 PGBD1 MYO10 KLHL29 RTN4IP1 MAST4 CACNB4 BMP6 ELOVL1 KCNJ9 ITPR3 UGT1A9 SYCP1 UBQLN4 GPSM3 NMU PDE4DIP ING5 HLA-A AGPAT1 TRAPPC12 TMEM82 TRIM59 IFT54 STIM2 SYNCRIP FNDC3B LRRC8B B3GALT4 DSP HMGCR DISP3 PRDM6 ANKRD34A SLC66A3 CAB39 M1AP FAF1 HDAC4 TAL1 STPG4 NUDT3 DEGS1 CCDC150 SYNC CHTOP PAX8 TTK ITGA9 ATF6B UGT1A5 CUTA SORBS2 SLC26A1 LHX8 TMEM52 GTF2H2C HLA-DRA TSTD1 S1PR1 AVPR1B RSPH3 RBM5 GRM2 H3C3 RNF220 HDAC3 USP39 ZNF318 EHBP1 YRDC F12 ANTXR1 DHX36 HK3 FGF12 KHDC4 GK2 MACIR NYAP2 MAN1C1 PCDHA10 DNALI1 EXOC8 CACHD1 ZNF366 STX18 GRM6 LYPD1 PCDHGA1 PPM1K LNX1 RAB43 POPDC1 HLA-G H4C1 SRD5A2 ATP2B4 PCDHA4 MPC1 GALNT2 WDR17 ZNF669 FAM184B ELOVL6 ABRACL POLR3GL SRM PDPN NPAS2 KCNAB2 YIPF5 LEMD2 ZNF76 FABP1 COLEC11 COL9A2 ZBTB40 RNF207 HTR3E LRIG1 ZBTB7B NLN NT5DC2 RAB3GAP1 COL11A2 TAS1R3 METAP1D H1-1 DOK7 LPCAT1 SLC49A3 ILDR2 NOTCH4 COL8A1 DYNC1LI1 RAB17 PTPRF AFG1L GUCY1B1 SLC39A7 OTX1 SNRPE SLC11A1 PCDHGA2 CNTN3 RHO SLC30A5 OSCP1 MMACHC LEKR1 NEURL3 PID1 LPIN1 PLA2R1 SYDE2 UGDH KCNG3 HOXD9 PHF10 DCTD SLITRK3 GJA1 INKA2 GPR75 NSG2 CALML6 CYP4X1 AGER ADAMTS2 GNL1 FOXQ1 NQO2 TNFRSF18 FGGY MOB1A MTREX NSD2 NEURL1B SIM1 SGPP2 HTR1E EEF1A1 H2BC26 SHISA4 IER3 PDCD2 TESK2 C1D HSPA1L ING2 GRB14 STK10 FGR TRIM7 AGL CKS1B IDUA TACR1 MUC4 DEF6 PDE10A PARK7 PLK4 ZNF354C PDE6B LRPAP1 ASB5 OXTR CTNND2 SCAMP3 SZT2 SMIM3 HTRA2 WDR46 PCDHA7 PDHA2 TMSB10 UTS2B COL23A1 PCDH10 ARHGAP10 ERI3 EMB BRPF3 GPR27 CNOT6 EBF1 H6PD PHACTR1 GABRB1 ENO1 KCND3 MKNK1 GLI2 WDSUB1 RUBCN STK40 ECEL1 AUNIP PDCD6 STX6 SIAH2 TP73 NR2E1 PEX10 GLB1L H2AC16 IHH RANBP3L SPATA24 NUP155 QSOX1 SEMA5B OBSCN C4A MEIS1 HIVEP2 IRX1 UBE3D NUDT16 FAM110D H2BC17 UBE2J2 PTPRU HDAC11 TNS1 EPHA3 PNO1 FBLN2 SMOC2 CLK2 SNX4 PEX3 GALNT14 GTF2H5 C6orf120 IGSF9 RNASEH1 SLC6A7 B3GNT5 FAM20B EPB41 DEPDC1B LIMS2 LARP7 GRM4 H2AC11 INO80B TAF5L DDAH2 C6orf136 LIPH KCNK3 SP100 MAP3K2 GALE MUCL3 SST CAMTA1 PBX1 MST1R CTLA4 IAH1 MORC1 MUC21 CACNA1D GNG4 ABHD14A PCDHGA8 ACTL8 HOOK1 CCDC174 ATOH8 GTF3C2 FKBP5 ETNPPL FHL2 RPS18 WNT5A NELFA GPR153 DHX30 AJAP1 BOLA1 ANKRD34B DTL GLO1 PPP2R2B ZAP70 DCDC2 MARCKS CRTAP CEP104 S100A16 EIPR1 CCDC181 HAO2 LYRM7 FAM131A INTS3 CAMK1 KATNA1 PLEKHA3 BGLAP PCDHGA3 CDC42SE1 NFASC HOXD10 ACTRT2 PLEKHN1 RGPD1 BDH1 OTP EHHADH RNPEPL1 KIF26B MZT2B FAM78B EHMT2 DOK1 PPIL1 ZC3H12D SRSF3 MOB3C GTF2E1 HSPA6 MED23 ADCY5 HSPA1A PPP4R3B CIMIP5 TMCO1 GABRB2 TMA16 SMPDL3A PELO FIGLA SKIC2 ARID1B RNF187 ESM1 GSTA1 RSAD2 ABHD14B RREB1 MCF2L2 SRSF4 HOXD3 H4C9 SPTBN1 UBR3 ADCY3 KCNF1 SLC44A4 ARL4C MYO7B HSPG2 HOXD8 RXRB TENT5B ZYG11A AMOTL2 CORIN PSMD1 CCR9 LRATD1 PHIP PROM2 PCDHGB2 UBE2K KY ALK GNPAT HAND2 SRRM1 CD8A ATXN1 RGMB CIMIP2C TMEM53 CRMP1 PCBP4 PEX39 ZIC1 ANKRD33B SPP1 BTN1A1 CYS1 NTRK1 ROPN1B GPR78 ECHDC1 DDX41 VSIG8 SF3A3 TPBG CANX CRYGD UBXN11 ITM2C THBS4 ERBIN OR2H2 GPR37L1 ATRAID ARHGEF26 USP45 SDCCAG8 PSMD4 PCBD2 PLAGL1 CHRD GPX1 ANKRD44 TAF8 USO1 GPD2 H3C1 KIF9 QRICH1 SLC44A3 RUNX3 CHCHD6 SCNM1 FOXJ3 P4HTM AUP1 AGBL5 SFRP2 ARB2A RANBP17 PCDHGB1 FGD5 PLS1 GJA4 FAM169A SPON2 SMPD4 PFN3 EXOC1 ALDH7A1 TPD52L1 LOX MYD88 ZBTB22 EPHB2 ALX3 KLHL30 ANKRD30BL MFSD8 DPYSL5 IL4 NHLRC1 NEU2 SCD5 BRINP2 PRDM16 PACSIN1 DVL1 DNAH14 THAP4 PSMB9 CCND3 HACD2 PRDM13 DHDDS MYCN FOXP4 KCNIP3 CFAP210 PCDHGA6 STAB1 NIF3L1 SWT1 CCDC163 CAP1 RAMP1 IQSEC1 SHE CELA3A GPR160 LHX4 WNT9A ZNF354A N4BP3 KISS1 SOWAHA CZIB SYNPO NLGN1 RBM24 PCDHGA7 ST3GAL3 SH3BP4 MGST2 ATP6V1B1 IGFBP2 MSH5 GPR149 LNPK PRDM1 TNF SCMH1 TTLL10 SLC30A9 ARHGEF4 VEPH1 FGF5 RNF39 TAS1R2 LMCD1 CYP26B1 AGFG1 H3C11 ACVR1C RGS2 TRMT1L PCDHGA4 PPP1R1C COL16A1 GPC1 CYP4V2 TRIM11 TRNT1 EFEMP1 OR10C1 FAP STK25 MRPS18C MTFR1L ID2
Column: Table_3.XLSX-Sheet1-Gene_symbol
Caption: with platform number of GPL135342, resulting in 1813 coding genes, which are provided in **Supplementary Table 3**  Genes corresponding to the top-ranked features by MCFS  Click here for additional data file

Paper: PMC7732602
